Paper: PMC4450998
Source: Rummagene, which extracts columns of genes from supplementary tables. Genes are given as human symbols even where the study used another organism, and not in the table's order.

Column: 13059_2015_636_MOESM5_ESM.xlsx-Table_S7-Unnamed_1
Genes (21): EGFR HNF4A MYC TP53 APC EGF SOS1 ERBB2 LEF1 BRAF CTNNB1 KRAS CDH1 PIK3CA CASP9 PTEN CTNNA1 FOXO3 GSK3B NRAS AKT1

Column: 13059_2015_636_MOESM3_ESM.xlsx-Table_S3-qPCR
Genes (83): GNPAT UBE2Q1 NCSTN LRRC47 PSMD4 ACTB TPR SLC39A1 VPS72 PI4KB MGST3 PARP1 KIFAP3 ETV1 RABGGTB HMGN2 CNIH4 PTCH1 JAK1 PRDX6 ASPM IPO13 WDR77 NOC2L ATP5PB PSMB4 SRSF4 UFC1 S100A11 YARS1 SOX5 CAPZA1 MEAF6 NUDC FAF1 PRPF3 WASF2 RPS27 YBX1 ARPC5 UBR4 ILF2 RNF220 RPL11 RPA2 ZMPSTE24 TRAPPC3 ALDH9A1 CDC20 LAMTOR5 GNB1 MRPS15 SDHB RPL22 PSMB2 CREG1 SNRPE DIRAS3 TXNIP VAMP3 AXIN2 H2BC21 HSD17B7 MARCKSL1 XKR8 B4GALT3 GNL2 DHRS3 KPNA6 KIF2C PSMA5 SFPQ KHDRBS1 SF3A3 MAST2 HDAC1 SRM MRPL9 AHCYL1 KIF14 DTL UROD KHDC4

Column: 13059_2015_Article_636.nxml--Unnamed_0
Caption: We further examined the expression patterns of the **2**  Gene expression variations for representative cancer-related genes in single cells of different cell linesEGFRRETMYCKRASTP53
Genes (5): RET TP53 KRAS MYC EGFR

Column: 13059_2015_636_MOESM6_ESM.xlsx-Table_S8-Unnamed_1
Genes (25): RET ERBB2 PTEN STK11 TP53 BRCA1 BRAF RB1 MET SMARCA4 MSH6 EGFR ROS1 AKT1 APC KRAS PIK3CA CDKN2A KEAP1 EP300 ARID1A NF1 ALK NRAS MYC

Column: 13059_2015_636_MOESM4_ESM.xlsx-Table_S5A-Table_S5A_Genes_with_significantly_more_diverse_expression_patterns
Genes (290): WNT2B EFR3B RASGRF2 MTURN RFXANK CALR3 PALMD ACTA2 CFAP141 OR10A4 IL5 SGPP2 ZNF572 HPGDS METAP1D PLPPR5 C11orf65 TLCD4-RWDD3 H2BC5 SUGCT TRIB1 C1QTNF2 ST6GAL1 REC114 PROCR CXCL1 ZNF491 CTSK TTL GIMAP2 MSMB SLC35F3 HSD17B2 ZNF527 TTLL7 IMPDH2 ULK3 PLAC9 BMP4 NSMCE2 CD14 CXCL13 KLRB1 LIPK GNG4 KLRF1 CCNB1 UBTD1 AZGP1 H4C16 EDDM3B RDM1 CRLF1 CRIP1 SERPINE3 WASHC5 ZNF641 PCP4 SAA4 ATOX1 IL1RAPL2 H4C3 CST6 HGD SPRR3 PPP1R3F AP1M2 WFDC2 CHPT1 EEFSEC PDXP BCKDK ZNF382 KCNN2 PRR15L HMMR VAX2 PYGO1 MCUB TP53AIP1 TRIM65 CCDC85A ZNF689 HOXB9 LIPG METTL21C HMGA2 NTM PYGL SERPINB2 CDKN3 PJVK EPSTI1 RBP2 C9orf152 ART4 DYNLRB2 LRMDA TRAIP IL1RAPL1 AXL TRHDE PPOX COPS7B TCP11L2 TTK PLEKHB1 CTSF CBY3 PLA2G2F FAM167A SLC25A19 PARP16 CHRNA7 C12orf71 IL1R1 SERPINE1 APOBEC3A MUC13 LPAR2 GPX2 AEN UPK1B HOXA1 TRAF3IP3 STIMATE-MUSTN1 TSPAN32 RAE1 VSNL1 ZNF253 APOBEC3B GABRR2 HDAC1 CDK3 ZNF596 GSDME SDSL PGM2 RIPK3 CCDC28B EMP3 RHOT2 UPK2 SLC2A9 MMP7 WFDC10B NEK10 NGF ITGBL1 CABLES1 HAUS8 QTRT1 PLK1 DRG2 ACO2 DIAPH3 TK1 NT5E BTC BIRC5 KLK6 ZNF750 GNAI2 ZNF30 LINGO2 CLEC1A GPR37 ZNF396 ZNF225 PRR16 MMP1 ALKBH2 CFAP100 ZNF17 HLA-DRA PRIM1 ZNF620 GXYLT2 CFAP157 TMC1 ABCG5 TNFRSF25 KIF20A SERPINA3 SESN1 GDPD3 DGAT2L6 SIRT4 CFB RABAC1 MUC21 NAT9 ZNF132 PIGT C11orf86 ZFP37 DKK1 MELK NINJ2 DRC12 MAPRE2 CDH2 PTTG1 RIPPLY3 CRISPLD1 CAPG FANCB DFFB TAC4 NRG4 KCND3 SMOC2 ANLN CA1 CSF2 TAS2R4 UBE2E2 S100A9 PTHLH TMEM186 LMBR1L CCL2 SUSD3 CDH7 PACSIN3 LYG1 RRM2 NXT1 SMCO2 CDC20 FOSL1 PLAC8L1 LRRC61 AP1S2 RPL21 ARMCX1 SLC47A2 PDCL2 APMAP LRRC49 IL1A CCNB2 FAM81B KCNS3 GSTO2 KPTN GKN1 LGALS1 LONRF1 INSL3 CDK1 MRPS2 LY6G5C NNMT SLC13A4 TAF9B YIPF2 CYRIB GINS2 FBXO27 CAV1 UBD CXCL8 TMEM106C KLHL11 KRI1 GSDMC CRIP2 FAAP24 ASIP SKAP1 CEACAM5 ANXA5 RGS7 UPP1 CHEK2 IFI27L1 ECI1 PLP2 MYB ACSS3 HLA-DMB H4C8 CCNB3 ADORA2B OSTC TMEM187 PLAC1 ETNK2 PDE6C

Column: 13059_2015_636_MOESM4_ESM.xlsx-Table_S5B-Table_S5B_Genes_with_significantly_less_diverse_expression_patterns
Genes (570): F8A1 MYO9B GTF2IRD2 SLC2A14 ZIC4 FASN ST8SIA6 RBP3 CSMD1 PCSK2 STAB1 CTRL GPR158 HTR2C GRIP2 LIMS2 TRH SCAND1 KIAA1143 SLC17A4 ABCG4 OGDHL CECR2 TCEAL3 CDHR1 PRKCB HUWE1 MUC17 OPA3 GLT1D1 DLEC1 ACVRL1 PCDH15 KRT23 HDAC5 UBE2NL NOS1 SKIDA1 MAPK9 CASKIN1 RHCE NBPF14 PACRG ATP2B3 MDGA2 CCDC73 BEX1 LRCH4 GALNT17 POLR2J SV2C ZKSCAN7 GPANK1 HSPE1-MOB4 FBN3 TEX101 GRID1 NRXN1 AMIGO3 IGFN1 FOXRED2 CD84 KLRD1 HSPG2 ZNF385D UNC80 CDHR5 EPN1 RABL6 AGPAT3 SHROOM2 NPHS1 TMEM220 CAPN14 BNC1 LRRC37A2 PTPA KIF1B RRP7A DSG3 SP7 MTUS2 CSF1R NLRP14 TFAP2B PLCB3 CTNNA1 NAA38 GIGYF1 ACSL6 CCBE1 KCNMA1 NKAIN3 ATP1A2 SLC12A3 HDLBP ZNF98 PARVB THOC3 HCFC1 FSTL5 NMUR1 LHFPL4 PABIR3 NUP210L RTL4 AREG GIMAP4 OCA2 DNAH9 POFUT2 BMP6 RLIM EP400 PLCG1 CAPS COL11A2 HS3ST4 CTNS USP9X SCAMP5 CHRD DNAH8 SULT4A1 SEL1L2 PCDH11Y ZNF385C DACT1 GABRA4 ZC3H7B RALYL HECTD4 SERPINH1 SLC26A9 TMC2 HES2 HAVCR1 NACC1 FAM107A CHD3 SLC35E2B FOXK1 KCNJ16 SNAPC4 PPP1R14B NLGN4X EFCAB10 BMX GAS7 UNC93B1 PPDPF MAPK8IP2 MYO1G PDE6A MAN1C1 CTNNA3 ADAM29 MTA2 GPR179 ANO4 RANBP2 TNRC6C HLA-DOA EGFLAM LLGL1 ANKRD20A1 AFF2 SERPINB13 ORAI2 KIAA1549L GASK1A SLC1A2 ZNF705D KHSRP PKP3 EPB42 MYADML2 GABRG1 TRDN GRM8 TMEM119 RPL10L LRP2 GTF2H2C_2 CYP11A1 SYPL2 GTF2H2C TSPEAR SLC14A1 ADRA1A RHBG MMP9 TRIM58 SHISAL2B NR1I2 ELK4 SRCAP ACSM2A RGPD2 ATP5PF CUX2 TEX11 PTPRN OPRL1 MAPK8IP3 DAB2IP CD300E LENG8 WNK1 MXRA5 GTPBP3 GRID2 C8orf34 CDH12 HPCA LEP EFHD1 LYPD6B SPTBN2 POLR2J2 NFIC GPRIN3 HPCAL4 CDCP2 C1QTNF8 GABBR2 BRICD5 RSPO1 SLC7A14 SLCO1C1 ADA2 OTOF MIDN PTCD1 FGF14 CADPS POM121C CIC RHOBTB2 OR8U8 SCRIB CPXM1 TM4SF4 MYH4 DNAH17 BDP1 SYCP1 DHFR CXCR2 NBPF10 PHRF1 RSPH10B2 MDM4 LENG9 UBE2M CSF2RB TRIOBP KLF17 DCUN1D5 SNTG1 ELMO1 DLGAP4 MROH2A TMEM132E GRIN3B ZNF726 TAX1BP1 ESRRA PIEZO2 NELFB CNOT3 PTPN20 ATP4A PLG F11 GBP5 IRF4 ARL17A LAMA5 WNT9B C1orf94 COL9A1 LILRA5 TNFRSF8 EGFL8 PIK3CD DNAH6 G6PC1 CFHR5 CLEC4F CACNA1E SHISA6 MCMDC2 FAM131B PEBP4 IGF2BP1 XYLT1 PLEC LRRTM4 CNTN4 ATN1 UBE2I PDGFRB TAFA1 RAD9A KCNE4 ZNF366 ANKRD55 ADGRG7 SLC4A3 AGBL4 LMNTD1 TRIP11 PPP1R37 GRB14 LZTS1 HPSE2 PAX7 XIRP2 SHISA9 FHIP2B SHISAL1 HDGFL2 SYVN1 NUFIP2 LAIR1 ADGB AGBL5 TEX28 NOX5 CDC42SE2 SURF6 IKBKG GSG1L TAFA4 CYP20A1 CENPB PLD5 GSPT2 DMD BRWD1 CRB2 CWH43 MAP1S TNRC6B CASP14 ANKRD34C CDH10 XIAP RIT2 GOLGA3 NUTM1 POLR2J3 CNTNAP2 CPN1 CTBP1 PCDH11X CNTNAP5 VPS13C CCDC158 SRRM2 HSD17B14 CYP4F22 TCP10L SIM1 EOMES TNRC18 MEX3D ZNF99 STRN MKLN1 MACF1 ZMAT4 PDZD7 PITPNM1 COLEC11 ZNG1E GIMAP8 CACNA1S NPR1 BPTF DOC2A C10orf71 CEP295 PTPRQ GJA5 PPM1F MEI1 SH3GLB2 TMEM132D CDC25A AGBL1 HVCN1 NOMO1 RYR1 TRMT9B HNRNPA3 ZNF611 RSPH10B SIRPA LILRA6 SVOP PIRT HORMAD2 CA5A TTLL1 MS4A6A NGFR NOS2 APOB CD72 VAT1L SLIT1 TMEM236 EIF5A SGCZ CXCR5 FOXN4 CSNK1A1L COL1A2 PDS5A EPHA8 NEUROD2 SLC24A2 COL19A1 MUC12 GIMAP1 ENTREP2 CAPN12 SH3GL1 SMN2 AGAP6 KLHDC8A BAIAP3 ZSWIM8 FIGNL2 L1CAM MYBBP1A NWD1 GRM7 INSRR PNMA3 CCDC144A PZP HSF5 GRK2 CCND2 BEST1 FUZ MAP2K7 DLGAP2 HAPLN2 ZFP2 MYH1 APBB1IP GRAMD1B SLC16A3 AMER3 HIPK2 MCTS1 CLEC2L LTK ZNF677 GRIN2A NRG3 ENPP1 THSD7B U2AF2 C1orf141 CFHR3 NKD1 ZDHHC8 UBTF CDH13 MAP1A SLC24A4 STXBP5L DZIP1 TRPM1 CDHR3 MS4A14 SH3GL3 GIPC3 LRRC56 DSG1 UPK3BL1 KDM5D JAKMIP1 GPR65 CALN1 MAP3K2 ZNF423 LDB2 GAK KBTBD3 TCF7 GJA1 CHST9 RGS9 PDZD2 AP1B1 WASHC2C SH2D1A RIMS4 NBPF15 MLIP TSPAN18 MTDH HRG GPR149 HGH1 CTAGE1 SORCS3 RGPD8 DNAH1 M1AP MYL10 ESRRB TBC1D3 AIPL1 GHR CEP250 PLCZ1 SCRT2 UNC5D ASTN2 CACNA1B RASA4B SFRP4 SPEN SGCD UTY ADAM23 BNC2 CCR5 SEPTIN7 DACH2 SH3RF3 SMOC1 DSCAM CALML4 GIPC2 P2RY11 SPNS2 TOR1AIP2 CUX1 ACTC1 SPATA31C2 CHRM2 ZNF541 MAPK4 ABHD1 PTGER3 BCL6B KCNK10 KCNH1 BAX MFSD2B GLI1 DGKK TMEM259 PIK3C2B FAM135B H1-10 ZBTB16 MGAT4C ENTHD1 ZNF264 LRRC37A SEMA6A

Column: 13059_2015_636_MOESM7_ESM.xlsx-KEGG_Metabolic_pathways-Unnamed_2
Genes (86): ENO1 ATP5F1A NDUFV1 POLR2A AGPAT1 RPN1 GOT2 ATP6V1F PNMT UQCR11 UQCRC1 NDUFB7 ALDOC ATP5MF NDUFC1 SGSH H6PD ATP5PO EXTL3 ATP6V0B HADHA CYC1 ATP5F1D NME1 AKR1A1 ATP6AP1 UQCRFS1 NDUFA1 COX7C HADHB IDH3B TALDO1 PHGDH ODC1 LDHB IMPDH2 MGAT1 POLR2L PGK1 ACAT2 CDA CKB PKM GAPDH GPI SRM ATP5PD COX5A NDUFS5 ALDOA NDUFV2 GGT5 LDHA GPAA1 COX6A1 NDUFA2 INPP5K DAD1 TKT COX8A ATP5MC3 ATP5MC1 NME2 NDUFA7 UQCRH GUK1 DHCR7 ALG3 COMT DDOST PTDSS1 ATP6V1E1 MDH1 ATP5ME UQCRQ COX4I1 SDHA ATP6V0C COX6B1 GFUS POLR2F COX5B B4GALT3 ATP6V1G1 PGD MVK

Column: 13059_2015_636_MOESM7_ESM.xlsx-KEGG_Regulation_of_actin-Unnamed_2
Genes (19): ARPC4 ARHGEF7 RHOA RAC1 ARAF DIAPH1 ACTN4 MYH9 ARPC2 MAP2K2 PAK4 CFL1 ARPC3 ACTG1 EZR ACTB MSN MYL12B PFN1

Column: 13059_2015_636_MOESM7_ESM.xlsx-KEGG_Antigen_processing_and-Unnamed_2
Genes (9): HSP90AB1 CANX HSPA8 HSPA5 B2M HLA-G TAPBP HLA-C PSME2

Column: 13059_2015_636_MOESM7_ESM.xlsx-KEGG_RNA_transport-Unnamed_2
Genes (21): EIF4A2 SUMO3 SUMO2 CASC3 EEF1A2 SRRM1 EIF3F EIF4G2 UBE2I RAN EIF1 RBM8A NXF1 DDX39B EIF3I EEF1A1 EIF3D PABPC1 SAP18 EIF3G RNPS1

Column: 13059_2015_636_MOESM7_ESM.xlsx-KEGG_Spliceosome-Unnamed_2
Genes (14): RBM8A SRSF9 PRPF8 SNRPG SNRPD2 SNRPB SNRPA BUD31 HNRNPK SRSF2 HSPA8 DDX39B PUF60 SNRNP70

Column: 13059_2015_636_MOESM7_ESM.xlsx-Realtime_RT-PCR-Table_S9F_The_selected_genes_for_realtime_RT-PCR
Genes (13): GAPDH EGFR RPS16 ACTB RPL5 B2M KRAS MYC RET RPS18 RPL8 RPL37A ATP5PB
